Paper: PMC4244658
Source: Rummagene, which extracts columns of genes from supplementary tables. Genes are given as human symbols even where the study used another organism, and not in the table's order.

Column: v1.xml-Table_2-Target_Gene
Genes (13): MMP11, ATP2B2, TIMP1, ESR1, LOX, SELE, TAOK1, PAPPA, CX3CL1, APLN, THBS1, HP, COL5A2
